Paper: PMC2939609
Source: Rummagene, which extracts columns of genes from supplementary tables. Genes are given as human symbols even where the study used another organism, and not in the table's order.

Column: 1755-8794-3-37.nxml--Transcription_Factor
Caption: The three sub-networks were found to be enriched for **1**  Transcription factors identified within the sub-networksELF3MTF2ZEB1SMAD3KLF4KLF5CTBP2GLI2SQSTM1ID1HTATIP2SMARCC1ARID1AMSX2IFI16JARID2E2F3IRF6
Genes (18): ARID1A CTBP2 E2F3 ELF3 GLI2 HTATIP2 ID1 IFI16 IRF6 JARID2 KLF4 KLF5 MSX2 MTF2 SMAD3 SMARCC1 SQSTM1 ZEB1
